Gene lists read by software from the paper's tables and supplementary files (Rummagene). Names were converted to human gene symbols, whatever the organism studied; row order is not kept.

Genes (6): PRPF19, DDX27, VPS33B, POLE3, TUBGCP4, SART1
Column: 1752-0509-3-116-S1.XLS-Sheet1-Unnamed_5
Caption: the list of genes related to specific GOA terms is available at Additional File **1**  Additional file 1Detailed information on the statistical analysis of iHSLN biological functions. File in a .xls format  Click here for file

Genes (5): EXOSC10, UGGT2, TBPL2, VPS33A, WDR74
Column: 1752-0509-3-116-S1.XLS-Sheet1-Unnamed_6

Genes (5): PICALM, VPS4B, MTG1, PUM3, AP3D1
Column: 1752-0509-3-116-S1.XLS-Sheet1-Unnamed_9

Genes (6): DHX37, TAF9, TYMS, HSPA13, GBF1, VPS4A
Column: 1752-0509-3-116-S1.XLS-Sheet1-Unnamed_10

Genes (6): RBM28, PDHA1, RRP8, DOP1B, PRELID3B, MTG1
Column: 1752-0509-3-116-S1.XLS-Sheet1-Unnamed_11

Genes (5): PHF20L1, PLS1, CUL1, LIPT1, POLR3F
Column: 1752-0509-3-116-S1.XLS-Sheet1-Unnamed_13

Genes (5): EIF1AY, ERCC3, SH3GL3, TRMU, ALLC
Column: 1752-0509-3-116-S1.XLS-Sheet1-Unnamed_14

Genes (5): XPOT, SCD5, ELP1, ERCC4, SLC66A2
Column: 1752-0509-3-116-S1.XLS-Sheet1-Unnamed_15

Genes (5): TAF2, GPT2, GAPDH, POLR3K, PCID2
Column: 1752-0509-3-116-S1.XLS-Sheet1-Unnamed_16

Genes (6): EIF5AL1, GINS2, VPS45, TEX261, POLR3A, PLD2
Column: 1752-0509-3-116-S1.XLS-Sheet1-Unnamed_18

Genes (6): PRPF18, SGPL1, VPS41, SLC25A40, DHDDS, PCID2
Column: 1752-0509-3-116-S1.XLS-Sheet1-Unnamed_19

Genes (5): SARS2, EIF2B1, PINX1, PLD1, TAF7
Column: 1752-0509-3-116-S1.XLS-Sheet1-Unnamed_21

Genes (5): MTG2, OGFOD1, FAM86B2, PPP4R3B, SCO1
Column: 1752-0509-3-116-S1.XLS-Sheet1-Unnamed_22

Genes (5): ERCC2, PPP4R3A, JUP, POLR3B, TXNDC9
Column: 1752-0509-3-116-S1.XLS-Sheet1-Unnamed_23

Genes (6): FAM86B2, NVL, TCP1, POLR3D, SCYL1, WIPI2
Column: 1752-0509-3-116-S1.XLS-Sheet1-Unnamed_24

Genes (5): WIPI1, VTI1A, ABAT, NUP155, PAPOLA
Column: 1752-0509-3-116-S1.XLS-Sheet1-Unnamed_25

Genes (6): FRY, BTF3L4, POLD3, PSMD14, MYBBP1A, SIRT1
Column: 1752-0509-3-116-S1.XLS-Sheet1-Unnamed_26

Genes (6): TRNT1, TUBGCP2, ATP2C2, RAD23B, PPP1R2, RSPH4A
Column: 1752-0509-3-116-S1.XLS-Sheet1-Unnamed_27

Genes (5): BLTP1, RSPH6A, RPAP2, PSMD11, BTF3L4
Column: 1752-0509-3-116-S1.XLS-Sheet1-Unnamed_28

Genes (6): DDX56, ATP6V1E1, ENDOG, FCHSD2, LETM1, RAD23A
Column: 1752-0509-3-116-S1.XLS-Sheet1-Unnamed_29

Genes (5): RER1, VCP, ATP2C1, ATP6V1E2, PHB2
Column: 1752-0509-3-116-S1.XLS-Sheet1-Unnamed_30

Genes (6): CALM3, NGDN, POLD1, ABT1, MYBL1, NCBP2L
Column: 1752-0509-3-116-S1.XLS-Sheet1-Unnamed_31

Genes (5): SEC13, RFT1, HAS3, ARFGEF1, MORF4L1
Column: 1752-0509-3-116-S1.XLS-Sheet1-Unnamed_34

Genes (6): NPRL2, VPS72, XRCC3, CFDP1, KAT2A, BLTP1
Column: 1752-0509-3-116-S1.XLS-Sheet1-Unnamed_35

Genes (6): TUBB2B, ARV1, WDR5B, DDX51, GOLPH3L, CHMP4B
Column: 1752-0509-3-116-S1.XLS-Sheet1-Unnamed_38

Genes (6): NOC3L, NAA30, CHMP4A, SEL1L, CHKA, RPL13
Column: 1752-0509-3-116-S1.XLS-Sheet1-Unnamed_39

Genes (6): ISY1, TUBB2A, BOLA2B, CYB5R3, TRMT2A, DTYMK
Column: 1752-0509-3-116-S1.XLS-Sheet1-Unnamed_40

Genes (5): RIOK1, ADA, KYNU, PABPC1, XRCC6
Column: 1752-0509-3-116-S1.XLS-Sheet1-Unnamed_42

Genes (5): ALG3, MON2, NTHL1, QRSL1, MCM10
Column: 1752-0509-3-116-S1.XLS-Sheet1-Unnamed_44

Genes (5): CIAPIN1, CERS6, ALG5, SLC11A2, NDC80
Column: 1752-0509-3-116-S1.XLS-Sheet1-Unnamed_45

Genes (5): H2BC17, UPRT, IDO1, PIP5K1C, ATR
Column: 1752-0509-3-116-S1.XLS-Sheet1-Unnamed_46

Genes (6): ALG6, WDR74, STX16, TPT1, NXF1, POLE4
Column: 1752-0509-3-116-S1.XLS-Sheet1-Unnamed_47

Genes (5): PRDX2, H2BC14, WDHD1, PABPC1L2B, MTOR
Column: 1752-0509-3-116-S1.XLS-Sheet1-Unnamed_48

Genes (6): CDC37L1, PIP5K1A, UPRT, H2BC12, SEPTIN11, DARS1
Column: 1752-0509-3-116-S1.XLS-Sheet1-Unnamed_49

Genes (5): MAT1A, HIP1, ATM, PPP1CC, RBSN
Column: 1752-0509-3-116-S1.XLS-Sheet1-Unnamed_50

Genes (6): PRPSAP2, AFG3L2, GOLPH3L, H2BC11, ALG8, TBC1D22B
Column: 1752-0509-3-116-S1.XLS-Sheet1-Unnamed_51

Genes (6): MOGS, ENTPD5, PLS1, PPA2, TBC1D22A, PRDX1
Column: 1752-0509-3-116-S1.XLS-Sheet1-Unnamed_52

Genes (6): DDX6, LSM1, ISCU, STXBP5L, ARF3, CDC37L1
Column: 1752-0509-3-116-S1.XLS-Sheet1-Unnamed_54

Genes (6): PLS3, PLCE1, PPA1, IP6K1, SMURF2, ALLC
Column: 1752-0509-3-116-S1.XLS-Sheet1-Unnamed_55

Genes (6): RPS18, RPS3A, SLC20A2, DMTF1, SNRPA, LY6G5B
Column: 1752-0509-3-116-S1.XLS-Sheet1-Unnamed_59

Genes (6): CNIH4, PAF1, RPS19, UBE2G1, NARS2, PPP4R3B
Column: 1752-0509-3-116-S1.XLS-Sheet1-Unnamed_60

Genes (6): RPS17, VPS26B, SUPT16H, PPP4R3A, UBE2G2, RTF1
Column: 1752-0509-3-116-S1.XLS-Sheet1-Unnamed_61

Genes (6): WIPI2, ALG10, GTF2A2, RPS14, EIF2A, VPS26A
Column: 1752-0509-3-116-S1.XLS-Sheet1-Unnamed_62

Genes (5): SMAP1, GOSR1, PABPC1L2B, PDE8B, EIF2S1
Column: 1752-0509-3-116-S1.XLS-Sheet1-Unnamed_63

Genes (5): FCHSD2, ALG11, FZR1, USP10, SEC24C
Column: 1752-0509-3-116-S1.XLS-Sheet1-Unnamed_64

Genes (5): RACK1, EIF1AX, TARS3, LBR, SNAP91
Column: 1752-0509-3-116-S1.XLS-Sheet1-Unnamed_65

Genes (5): UBL4A, KDELR1, CLTCL1, CTR9, SEC23A
Column: 1752-0509-3-116-S1.XLS-Sheet1-Unnamed_66

Genes (6): YME1L1, SRM, TAF1L, DDX6, NCOA7, CLCN4
Column: 1752-0509-3-116-S1.XLS-Sheet1-Unnamed_68

Genes (5): ALG14, SURF1, BRD8, COPZ1, ATP6V1H
Column: 1752-0509-3-116-S1.XLS-Sheet1-Unnamed_69

Genes (5): ANAPC10, URM1, CDK7, TRAPPC3, MRPL2
Column: 1752-0509-3-116-S1.XLS-Sheet1-Unnamed_70

Genes (6): CTU1, KDELR2, PUS3, NAPB, PGAP3, LPIN2
Column: 1752-0509-3-116-S1.XLS-Sheet1-Unnamed_73

Genes (6): BRF1, ATP6V1B1, TOMM70, VBP1, CDK5, PUS1
Column: 1752-0509-3-116-S1.XLS-Sheet1-Unnamed_74

Genes (6): WDR5B, GNL3L, SH3PXD2A, ATP6V1D, WDR45B, PSMB7
Column: 1752-0509-3-116-S1.XLS-Sheet1-Unnamed_75

Genes (6): PGAP1, CANX, CSE1L, GPATCH4, CDK2, ATP6V0B
Column: 1752-0509-3-116-S1.XLS-Sheet1-Unnamed_76

Genes (6): ATP6V0C, PI4KA, TRAPPC6A, ATP6V1F, ALG10, GAR1
Column: 1752-0509-3-116-S1.XLS-Sheet1-Unnamed_77

Genes (5): LPIN3, HSPH1, CNOT6L, SLX1B, RPS27
Column: 1752-0509-3-116-S1.XLS-Sheet1-Unnamed_78

Genes (6): RACK1, EIF1B, RPS29, PSMB2, PDPK1, ISCA1
Column: 1752-0509-3-116-S1.XLS-Sheet1-Unnamed_79

Genes (6): EIF5AL1, PI4KB, PEMT, ALG14, BTF3, AP2B1
Column: 1752-0509-3-116-S1.XLS-Sheet1-Unnamed_81

Genes (6): ARPC5L, CTDNEP1, MTRR, LTN1, SLC30A5, H2BC12L
Column: 1752-0509-3-116-S1.XLS-Sheet1-Unnamed_82

Genes (5): VPS8, GALE, FXN, IPO4, UNC45B
Column: 1752-0509-3-116-S1.XLS-Sheet1-Unnamed_83

Genes (5): SEH1L, HHAT, TAF10, RPS24, PRPS1L1
Column: 1752-0509-3-116-S1.XLS-Sheet1-Unnamed_84

Genes (6): NSMCE1, USP28, UNC45A, CSTF3, ORC5, CIAO2B
Column: 1752-0509-3-116-S1.XLS-Sheet1-Unnamed_85

Genes (6): NPLOC4, ABCF3, EIF4A3, TRAPPC6B, CSTF2, PPM1L
Column: 1752-0509-3-116-S1.XLS-Sheet1-Unnamed_86

Genes (5): RANGRF, TUBB6, PDCL3, LY6G5B, WDR5
Column: 1752-0509-3-116-S1.XLS-Sheet1-Unnamed_87

Genes (5): PIF1, ATP5PO, TAF12, CPSF2, PHB1
Column: 1752-0509-3-116-S1.XLS-Sheet1-Unnamed_88

Genes (5): NUF2, PDCD2L, TRNAU1AP, SUGT1, RAB6B
Column: 1752-0509-3-116-S1.XLS-Sheet1-Unnamed_89

Genes (5): CAP1, EIF4A2, SEC23B, DLAT, HINT2
Column: 1752-0509-3-116-S1.XLS-Sheet1-Unnamed_90

Genes (5): PSMB8, RPS6, LCP1, TXN, H2BC26
Column: 1752-0509-3-116-S1.XLS-Sheet1-Unnamed_91

Genes (6): RPS8, CTR9, BTAF1, ATP6V0D1, EEF1G, TRMT10A
Column: 1752-0509-3-116-S1.XLS-Sheet1-Unnamed_92

Genes (6): ALYREF, ATP6V0D2, PSMC5, RPS7, ALG9, RPS15A
Column: 1752-0509-3-116-S1.XLS-Sheet1-Unnamed_93

Genes (5): LARP1, AGPAT2, NUP107, PSMC2, NFYC
Column: 1752-0509-3-116-S1.XLS-Sheet1-Unnamed_94

Genes (6): RABAC1, NUP93, GPATCH4, CTU1, TUBB3, THOC2
Column: 1752-0509-3-116-S1.XLS-Sheet1-Unnamed_95

Genes (5): USP25, PCNA, AGPAT1, WDR1, LCLAT1
Column: 1752-0509-3-116-S1.XLS-Sheet1-Unnamed_96

Genes (6): HEATR5A, FPGS, HGS, CCNK, CDC73, DOLPP1
Column: 1752-0509-3-116-S1.XLS-Sheet1-Unnamed_97

Genes (5): NFYB, SSU72, NUTF2, RBBP4, GET3
Column: 1752-0509-3-116-S1.XLS-Sheet1-Unnamed_98

Genes (5): UFD1, H3-3B, NFYA, ATG16L1, HEATR5B
Column: 1752-0509-3-116-S1.XLS-Sheet1-Unnamed_99

Genes (5): CCNH, PPP1R2C, EIF4E2, SEC63, RANBP10
Column: 1752-0509-3-116-S1.XLS-Sheet1-Unnamed_100

Genes (6): ORC2, EXOC8, HSP90AB1, LTN1, NUBP2, NIP7
Column: 1752-0509-3-116-S1.XLS-Sheet1-Unnamed_101

Genes (5): AFG1L, SEC22A, CRNKL1, ABHD5, CCNC
Column: 1752-0509-3-116-S1.XLS-Sheet1-Unnamed_102

Genes (5): LSG1, SYNJ1, EDC3, ABHD4, LENG8
Column: 1752-0509-3-116-S1.XLS-Sheet1-Unnamed_103

Genes (5): ACTR1B, NAP1L1, LSS, RAD52, DAD1
Column: 1752-0509-3-116-S1.XLS-Sheet1-Unnamed_104

Genes (5): NIFK, INPP5F, TRMT10A, RBBP7, DXO
Column: 1752-0509-3-116-S1.XLS-Sheet1-Unnamed_105

Genes (5): PHF20, TIMM50, KTI12, PAFAH1B1, RAD50
Column: 1752-0509-3-116-S1.XLS-Sheet1-Unnamed_106

Genes (6): MTHFD1, GSR, SKIC3, DDX19A, HSPA5, RAD51
Column: 1752-0509-3-116-S1.XLS-Sheet1-Unnamed_107

Genes (6): POMT2, PARS2, SENP2, HSPA8, ACTR8, COPB2
Column: 1752-0509-3-116-S1.XLS-Sheet1-Unnamed_108

Genes (6): WDR36, HSPA9, ANO10, DDX19B, G6PD, MCM7
Column: 1752-0509-3-116-S1.XLS-Sheet1-Unnamed_109

Genes (6): SENP1, RRN3, TM9SF4, PDCD11, PIGF, EXOC4
Column: 1752-0509-3-116-S1.XLS-Sheet1-Unnamed_110

Genes (6): EXOC6, LTV1, HSF1, NAA16, NF1, LBR
Column: 1752-0509-3-116-S1.XLS-Sheet1-Unnamed_112

Genes (5): POMT1, SMPDL3B, EXOC5, ATP5PB, CTDP1
Column: 1752-0509-3-116-S1.XLS-Sheet1-Unnamed_113

Genes (5): ACSL3, NUBP2, SMC6, PSMD1, MON1B
Column: 1752-0509-3-116-S1.XLS-Sheet1-Unnamed_114

Genes (5): MAN1C1, PIGB, MTMR7, DYNLL2, MON1A
Column: 1752-0509-3-116-S1.XLS-Sheet1-Unnamed_115

Genes (6): SMPDL3A, FBL, SNAP25, REV3L, PIGC, ZCCHC7
Column: 1752-0509-3-116-S1.XLS-Sheet1-Unnamed_116

Genes (5): ARFGAP2, PWP1, FEN1, PSMD3, PPP6C
Column: 1752-0509-3-116-S1.XLS-Sheet1-Unnamed_118

Genes (6): MASTL, CDC25B, SV2A, ZDHHC4, ATG12, SSRP1
Column: 1752-0509-3-116-S1.XLS-Sheet1-Unnamed_119

Genes (6): FBXL20, GGA3, CS, CDC7, ELP4, EDEM1
Column: 1752-0509-3-116-S1.XLS-Sheet1-Unnamed_123

Genes (5): STT3B, SMPD2, SF3A1, STX5, UQCC1
Column: 1752-0509-3-116-S1.XLS-Sheet1-Unnamed_124

Genes (6): CDC6, SFT2D1, TM9SF2, SEC31A, SEL1L2, SF3A3
Column: 1752-0509-3-116-S1.XLS-Sheet1-Unnamed_125

Genes (6): SIGMAR1, GANC, VAPA, SFT2D2, CLN3, LENG8
Column: 1752-0509-3-116-S1.XLS-Sheet1-Unnamed_126

Genes (5): PSAT1, ZDHHC4, LPIN2, ELP3, AQP9
Column: 1752-0509-3-116-S1.XLS-Sheet1-Unnamed_127

Genes (5): FBXL20, RPIA, CHMP6, NOC2L, NCBP2
Column: 1752-0509-3-116-S1.XLS-Sheet1-Unnamed_129

Genes (5): NCBP1, GLE1, TOP1MT, LPIN3, PEX12
Column: 1752-0509-3-116-S1.XLS-Sheet1-Unnamed_130

Genes (5): SLC13A5, TAF7L, GTF2H1, PIGU, GDI1
Column: 1752-0509-3-116-S1.XLS-Sheet1-Unnamed_132

Genes (5): PDS5B, RAB9A, CIAO1, PRIM1, PIGT
Column: 1752-0509-3-116-S1.XLS-Sheet1-Unnamed_133

Genes (6): CAP2, MCM2, DCPS, NCS1, RAB9B, PFDN2
Column: 1752-0509-3-116-S1.XLS-Sheet1-Unnamed_134

Genes (5): PRC1, BCKDHB, MCM3, SIN3B, ALG10B
Column: 1752-0509-3-116-S1.XLS-Sheet1-Unnamed_135

Genes (5): SQLE, BIRC6, MCM4, SNRPD3, GOT1
Column: 1752-0509-3-116-S1.XLS-Sheet1-Unnamed_136

Genes (5): SOD1, SIN3A, SNRPD2, ALG10B, TIMM44
Column: 1752-0509-3-116-S1.XLS-Sheet1-Unnamed_137

Genes (5): SFT2D3, RBMX2, H2AZ2, PPIP5K2, PFDN6
Column: 1752-0509-3-116-S1.XLS-Sheet1-Unnamed_138

Genes (5): MOSPD2, PRIM2, TIA1, NUP205, YWHAE
Column: 1752-0509-3-116-S1.XLS-Sheet1-Unnamed_139

Genes (5): PIGN, STAM, SOD2, PFDN5, ORMDL3
Column: 1752-0509-3-116-S1.XLS-Sheet1-Unnamed_140

Genes (6): PMS2, H2BC18, BLTP2, WDR44, EIF2B2, COG3
Column: 1752-0509-3-116-S1.XLS-Sheet1-Unnamed_141

Genes (5): EIF2B4, RRM2, COG6, EIF4G1, PDCD2L
Column: 1752-0509-3-116-S1.XLS-Sheet1-Unnamed_142

Genes (6): WDR43, RRM1, UMPS, GOLPH3, EIF2B5, TUBG1
Column: 1752-0509-3-116-S1.XLS-Sheet1-Unnamed_143

Genes (5): PFDN4, CRLS1, TUBG2, TTLL10, LTV1
Column: 1752-0509-3-116-S1.XLS-Sheet1-Unnamed_144

Genes (5): WDR44, SLC12A9, KPNA6, MON1B, ATP6V0A1
Column: 1752-0509-3-116-S1.XLS-Sheet1-Unnamed_146

Genes (6): POLE, RNASEH2A, BUB1B, MBOAT2, AVL9, EIF5A2
Column: 1752-0509-3-116-S1.XLS-Sheet1-Unnamed_147

Genes (5): NOP56, PTPA, WDR43, MON1A, SUPT3H
Column: 1752-0509-3-116-S1.XLS-Sheet1-Unnamed_148

Genes (5): TUFM, APEX2, ESCO2, MRTO4, TEX10
Column: 1752-0509-3-116-S1.XLS-Sheet1-Unnamed_149

Genes (6): PPP3R2, DCUN1D1, RFC5, GANAB, RBM34, TTK
Column: 1752-0509-3-116-S1.XLS-Sheet1-Unnamed_150

Genes (6): PPP3R2, PRKACG, UTP11, RFC3, RPL35, ATP9B
Column: 1752-0509-3-116-S1.XLS-Sheet1-Unnamed_152

Genes (5): POLA1, TOP1, BUD13, MAD2L1, VAMP4
Column: 1752-0509-3-116-S1.XLS-Sheet1-Unnamed_153

Genes (5): MUS81, RFC4, DMXL1, RPL37, PDCD6IP
Column: 1752-0509-3-116-S1.XLS-Sheet1-Unnamed_154

Genes (5): GUF1, RAD21, ARFGAP3, POLA2, RHCG
Column: 1752-0509-3-116-S1.XLS-Sheet1-Unnamed_155

Genes (5): HSCB, HDLBP, DMXL2, TNPO2, RFC1
Column: 1752-0509-3-116-S1.XLS-Sheet1-Unnamed_156

Genes (6): UBE2V2, CDC45, MPPE1, PRKACA, TNPO1, RSPH4A
Column: 1752-0509-3-116-S1.XLS-Sheet1-Unnamed_158

Genes (6): ENO1, SLC25A26, STIP1, TCEA3, BUD13, RSPH6A
Column: 1752-0509-3-116-S1.XLS-Sheet1-Unnamed_159

Genes (6): KTI12, GNL2, MRPL43, REXO4, MSH6, SKP1
Column: 1752-0509-3-116-S1.XLS-Sheet1-Unnamed_160

Genes (5): PPP4C, DNM1L, PPP2CA, ARPC5, SUPT6H
Column: 1752-0509-3-116-S1.XLS-Sheet1-Unnamed_161

Genes (6): RRP8, MON2, CARS1, RPL34, SLC2A13, MSH2
Column: 1752-0509-3-116-S1.XLS-Sheet1-Unnamed_162

Genes (6): RPF1, CSNK1G1, TADA2A, HSPA5, MRE11, RABGGTB
Column: 1752-0509-3-116-S1.XLS-Sheet1-Unnamed_163

Genes (5): TDP1, HSPA13, BUB1, FA2H, BOLA2B
Column: 1752-0509-3-116-S1.XLS-Sheet1-Unnamed_165

Genes (5): FBXW7, PHF20L1, RAB11A, ATP8A2, PRKAB1
Column: 1752-0509-3-116-S1.XLS-Sheet1-Unnamed_166

Genes (5): RNF40, RBM28, ARPC3, CNOT9, POLR1H
Column: 1752-0509-3-116-S1.XLS-Sheet1-Unnamed_167

Genes (6): PYCR1, PCSK9, CDC34, ARPC2, TEX261, ATP8A1
Column: 1752-0509-3-116-S1.XLS-Sheet1-Unnamed_168

Genes (5): DRAP1, ASF1A, TRIP13, SLC25A39, NSFL1C
Column: 1752-0509-3-116-S1.XLS-Sheet1-Unnamed_174

Genes (5): AANAT, FIG4, SHMT1, EEF1B2, DNAJA2
Column: 1752-0509-3-116-S1.XLS-Sheet1-Unnamed_177

Genes (5): DCAKD, SOAT2, VAC14, BLM, RPAP2
Column: 1752-0509-3-116-S1.XLS-Sheet1-Unnamed_179

Genes (5): SEC11C, SHMT2, GOLPH3, GRB2, SYS1
Column: 1752-0509-3-116-S1.XLS-Sheet1-Unnamed_180

Genes (5): SEC11A, H2BC5, ACTR3B, ENDOG, MOCS3
Column: 1752-0509-3-116-S1.XLS-Sheet1-Unnamed_181

Genes (5): SNX7, DOHH, RPL27, BECN1, MBOAT1
Column: 1752-0509-3-116-S1.XLS-Sheet1-Unnamed_184

Genes (5): RPL24, MBOAT2, CDC23, SNX2, SMARCC2
Column: 1752-0509-3-116-S1.XLS-Sheet1-Unnamed_186

Genes (5): NAA11, CDC20, DNAJC2, DOT1L, WDR24
Column: 1752-0509-3-116-S1.XLS-Sheet1-Unnamed_187

Genes (5): RIOK1, SLC13A4, ATP13A1, TEX10, NAA15
Column: 1752-0509-3-116-S1.XLS-Sheet1-Unnamed_190

Genes (17): FEN1, MMS19, CDC73, POLD1, ANAPC10, UBE2B, RFC3, CDC6, RFC4, TENT4B, MAPRE1, RBX1, CUL1, MRE11, BUB1, POLA1, UBE2V2
Column: 1752-0509-3-116.nxml--Human
Caption: Table **3**  A selection of cancer-unrelated SL partners of cancer-related genes and their associated drugsCDC25BCDC42CDK2DDX6EIF4EGDI1GRB2HSP90AB1HSPA5LSSPPP1CCPPP2CAPPP3R2PRDX2SEC14L2SNAP25SOD1SQLE

Genes (18): PPP2CA, GRB2, GDI1, SNAP25, HSP90AB1, CDC25B, DDX6, SQLE, EIF4E, PPP1CC, PRDX2, SOD1, CDC42, PPP3R2, CDK2, HSPA5, SEC14L2, LSS
Column: 1752-0509-3-116.nxml--Drug-target_name
Caption: Table **3**  A selection of cancer-unrelated SL partners of cancer-related genes and their associated drugsCDC25BCDC42CDK2DDX6EIF4EGDI1GRB2HSP90AB1HSPA5LSSPPP1CCPPP2CAPPP3R2PRDX2SEC14L2SNAP25SOD1SQLE

Genes (801): MNAT1, FBXL20, ENTPD5, PAF1, SMPD2, ATP6V0A1, TRNAU1AP, RACK1, RBM22, GLE1, SWT1, PAN3, AKR7A2, EIF2B2, MLST8, NOC3L, SLC25A26, POLD1, ATP5PB, NF1, PSPH, BUB1, SUPT4H1, NOC2L, EEF1A2, PIGG, GALK2, PFDN5, SEH1L, USP10, CSNK2B, JUP, CDK7, PUM3, SNF8, TAMM41, ZCCHC7, ELOF1, TIMELESS, PEMT, CXXC1, RBMX2, SURF1, PES1, ATG12, KAT2A, HSPD1, RANGRF, PATL1, NIPBL, ESCO2, ORC1, MSH6, RAD18, TAF2, RPN1, RUVBL2, METAP1, NDC80, HYOU1, RBM28, CZIB, SEC31A, NUP93, CYCS, PEX12, GCLC, CCT3, VPS45, CRNKL1, RFC4, EIF2B1, POLR2E, NOP14, NOP56, CCNC, DNAJA2, RBM34, RPS29, NDOR1, CDC42, SEC16B, EDEM1, SF1, PCID2, CCT2, H4C11, DOLPP1, RPL34, POMP, PIGF, NUP205, RABAC1, MYBBP1A, CRLS1, REXO4, DDX6, ELOVL1, TAF10, STAM, UPRT, GPATCH4, PM20D1, POLR2A, FPGS, IKBIP, PRPF8, GUF1, RIOK1, CNOT1, LARP1, H3-3A, LSM1, RPL13, CSNK2A1, FIS1, ATP6V1H, PFDN2, STX16, GOT1, POLR2B, LSS, NCBP1, MTRR, EXOC5, CNOT7, XPOT, ATP6V0D2, PEX1, COPZ1, RRM1, RBSN, MCM4, RAB11A, IMPA1, HSPH1, MRPL43, NMD3, HSPA5, IP6K1, RHCG, PSMD14, MARS1, KYNU, LIPT2, NARS1, NCOA7, APEX2, XPO5, SLC25A32, TPT1, ARPC2, SART1, CD2BP2, SIRT1, MARCHF6, FA2H, SEPTIN7, PSMD11, VPS35, CIAO1, NAA25, PLCE1, UBC, ERCC2, HDAC8, METTL18, PIK3C3, UGP2, FIG4, MRTO4, NFYC, TBCD, MSMO1, SUPT16H, AP3B2, MYBL1, ALG14, PGAP1, PSMC3IP, PSMB2, PEX19, TEX10, VPS25, IBA57, YARS2, RPL21, GALE, RNMT, RRS1, PIK3R4, PSMC2, UTP11, PRMT1, CLTCL1, POMT2, MRPS12, VPS18, MSH2, MCM10, SARNP, PRC1, VPS54, BUD13, GINS4, CTR9, PRKAB1, CAPZB, DCP2, SSRP1, LSG1, MASTL, WDR45B, RCE1, POLE3, VPS41, ALYREF, ZPR1, PRMT5, VPS53, UTP4, MON2, CCNK, SUPT6H, QPRT, DSCC1, TOMM70, ACTR8, CS, TM9SF4, PIGC, ADA, SLC25A3, TERT, SMURF2, PRIM2, DNM1, GAK, DDX54, GTF2F2, TRAPPC3, COG3, FEN1, CNBP, CNOT6L, RER1, RPS7, SLC7A4, DNAJC19, SOAT2, WDR36, AANAT, UTP3, MRPL15, BTAF1, PRELID3B, TSR2, VPS11, MED31, ATP6V0C, NAP1L1, SKP1, ERG28, POLE2, HAAO, PPP1CC, MAPRE1, SNRPD2, RFT1, DOT1L, TRAPPC2, ALG3, ISCU, ALG6, CSTF3, POLA1, EEF2, CDC16, PHB1, WDR74, CHMP3, PSMD1, TRMT10A, EXOSC10, SEC13, PARM1, TRMU, SPCS3, RPIA, SLC13A2, VAC14, GLRX2, PLAA, PPIP5K2, NUBP2, SUPT3H, FLAD1, CIAPIN1, CTDP1, HIP1, ABCF3, ARV1, H2AZ2, RFC5, POMT1, ELP2, RFC2, UFD1, FCHSD2, CERS6, PRDX2, POLR2G, NIP7, MRPL2, LIPT1, NSFL1C, UQCRFS1, ORMDL3, TTLL10, PUS1, GINS2, CANX, AIMP1, MTOR, SLC25A28, DXO, NCS1, RNASEH2A, YWHAE, SMAP1, HDAC1, HSPA9, RPS14, AFG1L, RPS4X, RFC1, TFEB, PAPOLA, CDC73, ABT1, ATP6V1B1, GTF3C3, CYC1, DCAKD, WDR43, CDK5, CHTF18, POLR3D, RNGTT, BIN1, VPS16, BECN1, ERCC1, TCP1, PWP1, REV3L, DHDDS, HSDL1, POLR1C, ELP1, SLU7, LTN1, KARS1, TTK, POLE, MTG1, SNAP25, SLC38A11, RTF1, MOCS3, CTDSPL, HDLBP, PDCD11, NARS2, ALG5, PIKFYVE, CDC23, POLR3A, UPF1, TRNT1, ACSL3, TXNDC9, RAB1B, NFU1, CSNK1G1, CNOT4, ARL1, PSMB7, ALG2, RPA2, ATG16L1, XAB2, TENT4B, YIPF5, ESPL1, EIF2S1, GAR1, TBCEL, UBE2I, CCNB2, USP14, BIRC6, BLM, XRN2, PFN4, RARS2, CUL1, RAD50, DUT, CTDNEP1, EIF4A3, CNOT9, PPP2R2C, PPP3R2, HMGB2, SCFD1, COPA, RPL10A, PPOX, PRPSAP2, MOSPD2, SIGMAR1, DCUN1D1, DBNL, CYB5R4, ABAT, NPLOC4, NTHL1, SC5D, POLD2, DAD1, LENG8, NUP155, ANAPC10, AVL9, KIN, DDX56, PRPF39, ELP4, RAD51, NSUN2, FBXW7, INPP5F, DNAJC2, ZMPSTE24, VAMP4, PSMA4, PIGB, CDC20, CARS1, SNX8, SLC2A13, SNRPD3, XRCC6, PBRM1, RRP8, TARS1, NIFK, BRD8, TDP1, MMS19, EFL1, STT3B, RPS8, SLC25A5, SNX2, SEC14L2, EXOC8, ALG8, RNF40, SKIC2, VPS29, GBF1, SYNJ1, CDC50A, LSM6, CSTF2, DCPS, PPP6C, MPPE1, CNOT2, KTI12, NAPRT, GTF2E1, ALG9, PPP2R5D, SEC63, CSE1L, RICTOR, YKT6, TIMM44, PSMC5, NAA20, MCM7, PRIM1, STIP1, SPTLC1, COG6, GGA3, PCSK9, FXN, SF3A1, GDI1, NUTF2, UBE2M, TAF12, WDHD1, MORF4L1, ACTR2, POLR2I, HIRA, NVL, AQP9, CDK2, PFDN4, ZDHHC4, WDR44, PDPK1, ARPC3, PSMB8, UBE2B, ATM, BDP1, ATP13A1, DARS1, SKIC3, POLR2D, VPS72, NAA30, ATP6V1F, DDX3X, TUBA1A, SOD1, EIF2B5, CDC45, RPL3, POLE4, PHB2, CDC6, AP3D1, PRPS1, PAFAH1B1, EIF4G1, UBE2V2, TCEA3, HAT1, POLD3, EIF5, NADK, EXOC3, CNOT3, EIF2B4, DDX51, NXF1, CLINT1, SGPL1, CIAO3, CCS, UTP15, TUBGCP2, PGAP3, FZR1, VCP, BRF1, ORC5, METTL14, PDHA1, LCLAT1, EPRS1, PRKACA, HSP90AB1, VTI1A, SHMT2, GCK, RAB43, TBCA, CDC40, GTF2B, UTP6, SLC12A9, PPP2CA, THOC2, MTHFD1, GOSR1, TYMS, XPC, HSCB, SLC16A14, ALLC, YME1L1, PSMD8, UBL4A, SQLE, IPO4, PARS2, SLC35F5, PCNA, SLC11A2, MLH1, SCYL1, MIOS, NOP2, URM1, LTV1, GGPS1, EXOSC1, COPB2, XRN1, KMO, QRSL1, RPS6, RAD52, CALM3, PIGN, RPS24, PPP4C, NGDN, BLTP1, ABCB7, PPM1L, NOP58, PICALM, RPF1, NSMCE1, WRNIP1, RPL27, GSR, PPP2R1A, MUS81, KPNB1, PDS5B, SGPP1, ATP6V0B, CCNH, MOGS, TXN, INO80C, OGFOD1, VBP1, GAPDH, TEX261, MVD, CHMP6, DNAJB1, GTF2A2, SLC39A7, CKS1B, HSPA8, GNL3L, ORC2, RPL35, PRPF19, SF3A3, PTPA, UTP23, ELP3, ACTR6, RPS19, SEC22A, SCD5, LIG1, POLR3B, SEC24C, PMS2, TIMM13, BLTP2, CDC7, EXOC2, KPNA6, CPSF2, DDX27, MAD2L1, PSMD3, ENO1, DKC1, SNX7, CEBPZ, CTPS1, NUP107, EXOC4, PSAT1, GET3, JAZF1, RFC3, PRPF18, POLR1H, CLN3, DDX24, RBX1, RRM2, RPA1, POLR1E, LSM7, MTMR7, RPAP2, ARF3, MTG2, MCM2, RPS15A, C1D, UBE2D3, ERCC3, UQCC1, XPO1, RABGGTB, REXO5, PIGT, SNRNP200, SLC25A36, FAU, ATR, TUBGCP4, STX5, EDC3, CAPZA1, ATP9B, SV2A, PLRG1, TRIP13, RPL13A, POLR2F, NPRL2, ARFRP1, FBXW11, SARS2, POLR3K, PDCL3, HGS, ATP23, CIAO2B, GPT2, PIGU, TIMM50, MRE11, PIF1, NUBP1, DNLZ, ATP6V1D, FKBP1A, GNL2, WDR24, DNM1L, DMAP1, AFG3L2, XRCC3, HSPA13, G6PD, EIF2A, CNIH4, SLC30A5, NFYA, POLA2, DMTF1, RPSA, UMPS, NAA35, SLC66A2, NAE1, POLR3F, PI4KB, CDC27, ISCA1, CYB5R3, CHAF1B, VPS8, SLMAP, TUFM, PFDN6, PDCD2L, GMPS, PDCD6IP, COQ2, LETM1, SRM, DHX37, SEPTIN11, LONP1, HAS3, CFDP1, DLAT, PUS3, EPN1, NUDT5, CWC22, NUF2, EIF4A2, HHAT, ERCC4, SUGT1, SUB1, UNC50, TRMT5, EIF3B, POLRMT, DRAP1, TBL1XR1, SMC6, GTF2A1, MCM3, CLCN4, RPL18
Column: 1752-0509-3-116-S2.XLS-Sheet1-ENSG00000145592
Caption: between species estimated that the coverage between S. cerevisiae and H. sapiens is about **2**  Additional file 2List of 1078 human genes homologous to the 2383 SL yeast genes from the BioGRID database (Figure 5). File in a .xls format  Click here for file

Genes (795): HSPH1, ALG9, SLC25A26, LIPT1, POLR2I, POLA2, HSP90AB1, NSUN2, RNF40, RBMX2, BUD13, ABT1, PDCL3, TXNDC9, SLC25A28, RFC4, SEC13, TIMM50, EXOC3, PSMD1, NOC3L, BLTP1, GINS4, GTF2F2, CALM3, SPTLC1, HAT1, HDAC8, NUP155, LSM6, RARS2, CCS, GUF1, SMPD2, PUS1, TTK, EIF2A, ACSL3, SLC25A32, NGDN, CDC16, CRLS1, PEX1, POLR3D, GOSR1, NCOA7, UMPS, CHMP6, HSPA13, DNLZ, STIP1, SSRP1, TEX10, SCD5, PPP2R5D, GDI1, CARS1, ATM, TEX261, TUBA1A, POMT2, NOL12, CLN3, ATP5PB, NOP56, PSMD11, IMPA1, GLRX2, WDR74, SLC30A5, TUFM, RHCG, SLC25A5, RPS14, CTR9, PFDN6, MOSPD2, TRIP13, TBL1XR1, DMAP1, CD2BP2, VPS52, EDC3, ERCC4, MTRR, PDCD2L, ENTPD5, CCT3, AFG1L, PMS2, RPS19, PSMD3, PTPA, ALKBH8, PRPS1L1, NXF1, HHAT, CDC73, RPL13, PRPF19, PDCD6IP, UTP15, POLR2F, NUDT5, VPS35, GGPS1, PRMT5, COG6, UBE2M, PDPK1, COPZ1, SNRPD3, REXO4, SPCS3, LTN1, SMC6, LETM1, GGA3, UBE2B, FA2H, SOD1, PGAP1, RBM34, EIF2B4, NUBP1, POLD3, RPL21, RAB35, UPF1, EIF4A3, SIRT1, MRPL43, POLR1C, TTLL10, NTHL1, ATP23, ATG16L1, PARM1, VPS53, SIGMAR1, NIFK, PSMA4, MCM10, MTG2, RRN3, PAN3, URM1, TCP1, DCUN1D1, MLH1, WDR43, BTAF1, TADA2A, EIF2B2, ATP6V1B1, RPIA, ENO1, SLC13A2, NSMCE1, SEH1L, PRPSAP2, RPA1, NVL, PSMC5, PPP1CC, USP10, THOC2, HDAC1, PPP2R2C, GPATCH4, STAM, CERS6, ABAT, PIK3R4, BOLA2B, NUP205, VAC14, CDK5, NOP14, NF1, AQP9, EIF2B5, GALK2, SWT1, TXN, ISCA1, CDC20, POMP, BUB1, CDK2, ELP2, NUBP2, ABCB7, RPS29, ELOF1, VPS16, PBRM1, UBL4A, NDC80, RBM28, KARS1, RFC1, RPN1, WDR36, MRPL2, DDX51, SEPTIN7, EIF4A2, POLE4, PPM1L, EXOSC1, PI4KB, DYNLL2, SEPTIN11, RRM2, PSMB8, RAD18, RTF1, SNX8, WRNIP1, TUBGCP4, RPL34, SYNJ1, TBCD, ARFRP1, ZDHHC4, PIP4K2B, HAAO, EIF3B, PISD, GBF1, GNL2, TPT1, POLR1H, CDK7, CXXC1, RPF1, FEN1, POLA1, RPS17, CNOT2, H3-3B, BECN1, PIGC, DNAJC19, VAMP4, MAD2L1, POLE, ALLC, PIKFYVE, MCM2, LY6G5B, SC5D, CSTF2, CNBP, SNX7, PIF1, ATP6V1D, NARS1, MOCS3, ATP6V0A1, RPL13A, MON2, CUL1, TARS1, ALG11, NADK, TYMS, RPL3, PUS3, CSNK2A3, HDLBP, EPN1, VPS54, CYC1, FXN, ISCU, CS, ARF3, EXOC8, KAT2A, PWP1, POLR3F, CIAO3, MRPL15, PPP4C, PFDN5, AP3B2, JUP, CDC50A, TRMU, PSMC3IP, HSPD1, UTP11, XPO5, PRIM2, PIGT, PPIP5K2, HIP1, SEC63, XAB2, PRKACA, ADA, ELOVL1, CSE1L, VPS8, PES1, POLR3B, POLE3, MOGS, ALYREF, PRPF39, DNAJA2, SEC22A, YIPF5, SOAT2, NAPRT, GCK, GTF2H1, NAA25, XRN1, TRAPPC2, MCM4, QPRT, HIRA, PPP2CA, ATG12, TRMT5, CTDSPL, TOMM70, MSH6, TERT, DARS1, SNAP25, PRKAB1, MMS19, PFN4, RPS8, RBM22, MSMO1, DLAT, VPS41, PRIM1, RACK1, PRC1, CCNC, EPRS1, POLR2A, NARS2, AVL9, VBP1, COQ2, PIGW, PPP3R2, MAPRE1, LONP1, UGP2, SF3A3, VPS11, YKT6, PRMT1, PDCD11, ACTR8, VPS72, METAP1, EIF4G1, EXOC2, POLR2G, NDOR1, ERG28, LCLAT1, LSG1, SUPT4H1, TAF2, CHTF18, PIK3C3, RAD50, SLC16A14, DOT1L, PIGG, SRM, ACTR2, DXO, CYB5R3, CCT2, NPLOC4, MTOR, ALG14, ATP6V1F, EXOSC10, SCFD1, WDR24, ESCO2, ACTR6, NUP107, FCHSD2, PSMB2, ZMPSTE24, MTHFD1, RPAP2, MSH2, SV2A, PAPOLA, CNIH4, POLR2B, RIOK1, RPS7, SCYL1, SKIC3, ALG3, DAD1, RNGTT, DNAJC2, PARS2, EXOC5, COPA, ATP5PO, RPL10A, RRM1, CIAO1, RER1, CYB5R4, SF3A1, SUB1, EEF1B2, POLE2, TIMM44, CHAF1B, GLE1, MED31, MTG1, MRE11, PICALM, UTP3, KIN, HGS, CAPZB, SLC25A36, SART1, FBXW7, PPP6C, ZPR1, ARL1, QRSL1, TBCEL, ARPC2, GAR1, ATP9B, SNRPA1, SNX2, POLRMT, FIS1, ELP1, CCNH, PIGB, VPS29, JAZF1, NFU1, RFC3, NPRL2, NCBP1, RNASEH2A, LENG8, GTF2A2, TFEB, PCNA, STT3B, YARS2, PEX19, POLR2E, UTP6, ELP3, PLCE1, ZCCHC7, RFT1, XRCC6, ISY1, CFDP1, METTL18, HSPA9, USP14, RPS18, DDX6, TBCA, RPS15A, ORC5, CNOT1, NIPBL, H2AZ2, XPC, ALG6, PHB1, SNF8, TRMT10A, DCPS, WDR44, RPS24, ORMDL3, PIGF, KPNA6, RNMT, DNAJB1, RPS6, RBX1, MPPE1, RCE1, INO80C, RAB11A, GTF3C3, ARPC3, CTDNEP1, GET3, RFC2, ABCF3, RFC5, PCID2, PFDN4, PAFAH1B1, VCP, RABAC1, TUBGCP2, SLC25A3, CRNKL1, PSMB7, SNRNP200, MUS81, WDHD1, CIAPIN1, PRDX2, FAU, SLMAP, OGFOD1, PRPF18, RAD51, GTF2A1, SNRPD2, AKR7A2, GINS2, TRNAU1AP, NMD3, SF1, WDR45B, GSR, TRAPPC3, HSCB, RAD52, TIMM13, LSM1, PIGU, EIF2S1, CDC27, PGAP3, POLR1E, LSS, ALG5, PRPF8, TIMELESS, SLC39A7, KPNB1, SKP1, CSNK1G1, SLC11A2, ORC1, IPO4, PLRG1, MRPS12, EIF5, SURF1, UNC50, GAPDH, TAF10, POLD2, RUVBL2, SYS1, TCEA3, CSTF3, STX5, BIRC6, XPOT, BRD8, AIMP1, NIP7, UTP4, DNM1L, KTI12, SLU7, TRNT1, DUT, AFG3L2, INPP5F, EEF1G, BRF1, CKS1B, SEC31A, FBXW11, CEBPZ, MRTO4, PEX12, AANAT, SUPT16H, NFYC, DRAP1, BDP1, MYBBP1A, SEC14L2, DHX37, IBA57, RPL18, PPOX, DHDDS, YWHAE, PSMC2, SLC35F5, XRN2, EEF2, DDX56, CNOT7, FZR1, ARV1, SGPP1, NUF2, HSPA5, MTMR7, NSFL1C, APEX2, FKBP1A, PDHA1, ATP13A1, GTF2B, DNM1, XPO1, CNOT9, NAA30, GALE, RRS1, POLR3K, PUM3, PHB2, PIGN, ERCC2, SUPT3H, SEC16B, RRP8, HMGB2, ALG8, PCSK9, CNOT6L, CDC6, UPRT, CZIB, CNOT3, TSR2, GAK, FIG4, HYOU1, DMTF1, ELP4, TAF12, PINX1, SLC2A13, MVD, EIF2B1, CTDP1, TENT4B, CDC42, BLTP2, CIAO2B, BIN1, ERCC3, UTP23, ALG2, IP6K1, NUTF2, MASTL, UBE2V2, RPS4X, TDP1, CNOT4, RBSN, SUPT6H, UFD1, NAA35, GMPS, MYBL1, SLC12A9, UBE2I, PAF1, DDX27, GCLC, RPA2, GTF2E1, SARS2, DCAKD, CDC23, FBXL20, TAMM41, FLAD1, ORC2, NAE1, DDX54, CLCN4, POMT1, CDC45, ATP6V1H, CDC7, UQCC1, RABGGTB, RANGRF, MORF4L1, UBC, RPL35, DKC1, G6PD, CCNB2, ESPL1, VPS18, STX16, DDOST, SMAP1, SQLE, EDEM1, POLR3A, MCM7, PEMT, DOLPP1, CTPS1, DDX24, YME1L1, CYCS, GPT2, XRCC3, FPGS, SGPL1, SLC66A2, GOT1, KMO, POLR2D, CANX, VTI1A, SOD2, SMURF2, AP3D1, POLD1, VPS25, PRELID3B, MNAT1, NUP93, REV3L, PSAT1, PSMD8, COPB2, SUGT1, DBNL, BLM, CCNK, TM9SF4, CDC40, LIG1, SEC24C, CPSF2, NAP1L1, NCS1, KYNU, SLC7A4, DCP2, CLTCL1, EEF1A2, GNL3L, HAS3, MCM3, NOC2L, EXOC4, SHMT2, LARP1, RPL27, ATP6V0B, ATR, CAPZA1, WDR1, NFYA, DDX3X, ERCC1, ANAPC10, VPS45, PPP2R1A, PLAA, ATP6V0C, PDS5B, UBE2D3, PFDN2, PSMD14, COG3, HSPA8, HSDL1, LTV1
Column: 1752-0509-3-116-S2.XLS-Sheet1-RPL37

Paper: PMC2804737
